Paper: PMC12347251
Source: Rummagene, which extracts columns of genes from supplementary tables. Genes are given as human symbols even where the study used another organism, and not in the table's order.

Column: iovs-66-11-7_s001.pdf-3-Gene
Genes (14): ALCAM AQP1 ATP1A1 CDH2 CLCN3 COL1A1 COL4A2 COL8A2 MSLN NCAM1 NT5E SLC4A11 TJP1 VDAC3
